Paper: PMC4392232
Gene lists read by software from the paper's tables and supplementary files (Rummagene). Names were converted to human gene symbols, whatever the organism studied; row order is not kept.

Column: gutjnl-2013-306228.nxml--Gene
Caption: screening the coding sequence of nine genes previously described as frequently altered in HCC23 (**table 2**)  Gene mutations of 86 HBV- and 90 non-HBV-related HCCTP53TP53R249SIRF2CTNNB1AXIN1ARID1AARID2PIK3CARPS6KA3NFE2L2
Genes (9): ARID1A, ARID2, AXIN1, CTNNB1, IRF2, NFE2L2, PIK3CA, RPS6KA3, TP53
